Paper: PMC9562093
Source: Rummagene, which extracts columns of genes from supplementary tables. Genes are given as human symbols even where the study used another organism, and not in the table's order.

Column: Table4.DOCX-0-Affected_Gene
Caption: Click here for additional data file
Genes (10): ACADM, SLC25A20, PAH, SLC22A5, PTS, PCCA, ETFDH, ACADS, ACADSB, ACADVL

Column: Table3.DOCX-0-Affected_Gene
Caption: Click here for additional data file
Genes (13): ACADS, ETFDH, ACADSB, CLPB, MMACHC, PAH, BTD, ACAD8, MMUT, PCCB, GCDH, MCCC2, MCCC1

Column: Table2.DOCX-0-Affected_Gene
Caption: Click here for additional data file
Genes (10): MMACHC, PTS, MAT1A, SLC25A13, ASS1, OTC, TAT, PAH, CBS, CPS1
